Paper: PMC3093625
Gene lists read by software from the paper's tables and supplementary files (Rummagene). Names were converted to human gene symbols, whatever the organism studied; row order is not kept.

Column: JRPS-5-79.nxml--Unnamed_1
Caption: mass, thickness, drug content (%), folding endurance of all the formulations is summarized in **Table 1**  Buccoadhesive indices of formulated bioadhesive filmsC1C2C3C4C530:70C7
Genes (5): C3 C4A C5 C7 C2
